Paper: PMC7791653
Gene lists read by software from the paper's tables and supplementary files (Rummagene). Names were converted to human gene symbols, whatever the organism studied; row order is not kept.

Column: 12896_2020_Article_660.nxml--Gene
Caption: to the manufacturer’s protocol, and the total RNA concentration was quantified using a NanoDrop **2**  List of real-time PCR primersForwardGAPDHIGF1IGF1RFOXO1MnSODCATBAXBCL2CASPASE3
Genes (7): BAX, BCL2, CAT, FOXO1, GAPDH, IGF1, IGF1R
